Source: Rummagene, which extracts columns of genes from supplementary tables. Genes are given as human symbols even where the study used another organism, and not in the table's order.

Genes (291): FGL2, ECE2, FPR3, SPI1, SBNO2, GRN, FPR2, PTRH1, CLEC4E, NEXN, SLC6A12, PRRG4, OAS2, FUT7, TRAPPC5, TNF, GALK1, DYSF, IFI30, LGALS3BP, OPLAH, SUCNR1, FBXO6, C2, EXOC3L1, JPH4, RGL1, NINJ1, STAT1, PLEKHN1, TNFAIP6, JOSD2, GBP1, DHRS9, OAS3, COXFA4L3, SOCS1, KCNJ2, SLC31A2, OTOF, KREMEN1, TCN2, WARS1, OAS1, SCUBE2, NECTIN2, VASN, RSAD2, BTBD19, TNFRSF4, SLC19A1, HSPA6, NMI, IRF7, MXD3, ARPC1B, ESRRA, IL1B, HSPA1A, GBP6, CIMAP1B, GNB1L, MZT2A, PABPN1, STX11, HAPLN3, SEPTIN4, CXCL11, CLEC6A, CTF1, MX2, TMT1B, PTAFR, EGR2, XAF1, ADM, CD83, ADAMTSL4, PPDPF, ANKRD22, CXCL10, GPX1, LAP3, JUNB, TMEM150B, SIGLEC11, CDC42EP2, SOWAHD, RABAC1, KLF6, AGRN, SAC3D1, SLC67A1, TRPV4, CMPK2, LYL1, AK4, CD274, SMCO4, BMAL2, SIGLEC1, IGSF6, DRAM1, HERC5, ASAP2, PARP9, IFIT2, UBALD1, GSDMD, SMPDL3A, MT2A, PSME2, TNFSF13B, ADAT3, GPR84, BATF3, IRF1, PARP10, OASL, DUSP6, ICAM1, TLR7, CARD9, PTX3, MYBPC3, IGF2BP3, IFIT3, KLHDC7B, IFITM3, GK, UBE2L6, SIRPD, TNFAIP2, IL1A, SMTNL1, NME3, G0S2, TRPV5, PIM3, IFI44L, ANTKMT, IFI35, SDC3, UNC5A, NGFR, TSPO, PSMB10, TTYH3, CFD, PLA1A, CR1L, SOD2, FFAR3, CASP5, C1QB, TGM2, PSTPIP2, SAMD9L, PHLDA2, CD14, LRFN4, PF4, IFI44, TNFSF15, SERPING1, ACSL1, GPBAR1, CXCL3, LYPD5, BCL2L14, KCNMA1, LY6E, SLC39A4, ATF3, EPSTI1, KCNJ10, GCH1, FAM20A, KLF10, SLC2A6, PEX39, SLAMF8, RIPK2, GBP2, CCDC107, SLC16A3, IFIT1, ISG15, CXCL9, USP18, ITIH1, MRPL41, MUC1, ACVRL1, MX1, IL27, TYMP, DOHH, HSD3B7, REX1BD, TGFB1I1, SH2B2, HELZ2, SAMD4A, LAMP3, FBXL15, SECTM1, TNS1, CFB, CCL20, P2RY6, NFKBIZ, CCDC85B, RASGEF1B, IDO2, SDSL, TAP1, C1QC, PDCD1LG2, GBP5, PARP14, AIM2, IFI6, B3GNT8, IL1RN, CYBA, PRR16, FRMD3, MNDA, IFI27, SAPCD2, MID1IP1, NCF1, TSPAN4, CCL2, APOL4, C1QA, ETV7, KLF4, APOL1, RAB39A, LIME1, P2RY12, ASGR1, TNFSF10, H2AC6, CLEC4G, FFAR2, RAB43, LINGO3, FCGR1A, IL4I1, MYOF, STAT2, CCL3, KLK14, IDO1, CTSL, CYSRT1, AQP9, RUFY4, BLVRB, FZD5, SLC1A3, GBP4, MMP17, FOSB, NDUFS7, MARCKS, HCAR2, SRC, PTPRU, BATF2, TEDC1, LILRB4, CALHM6, MSR1, RRAD, VAMP5, EVA1B, NRN1, SCARF1, CXCL2, CDHR5, COL8A2, BCL2A1, HCAR3, ISOC2, IL6, IL31RA, LRRC4
Column: mmc2.xlsx-2nd_dose-2nd_dose_-_D0_vs_D1-2
Caption: after the first (ChAd) and second (BNT) vaccine dose (Figures 3, S1, and S2; **Table S2**)  Table S2. Comparison of genes significantly induced between heterologous ChAd-BNT and homologous BNT-BNT vaccination groups, related to Figure 3

Genes (149): NAPA, CXCL9, LAMP3, TXNDC2, SPINK8, KLF5, SEPTIN4, OAS3, IRF1, BCL2A1, ERLIN1, PLEK, ANKRD22, GBP6, ATF3, P2RY14, SOD2, IFIT1, SH2D5, IRF7, SLC26A8, RLBP1, C1QC, WARS1, TNFAIP6, RASGEF1B, ICAM1, RIPK2, PSTPIP2, RIGI, CFB, F3, LOXL1, MX1, DRC8, HCAR1, GK, TIFA, EXOC3L1, GBP1, HLX, LMTK2, RHBDF2, PDCD1LG2, IFI44L, GJB6, HERC5, CHRNB2, TRAFD1, IL31RA, OASL, AIM2, IFIT3, LYPD4, PARP14, PLSCR1, DDX60L, CYP26A1, TAP1, CNIH3, FCGR1A, HELZ2, SOCS1, CEACAM1, SMTNL1, FZD5, MAFF, REC8, SFRP2, IFI35, STAT1, FAS, LACTB, NMI, DTX3L, APOL4, IFI16, BNIP5, APOL2, APOF, C4BPA, BATF2, PSMB9, GBP5, GPR87, NRN1, IFI6, GBP7, CD274, RAB20, HCAR3, TNFSF13B, IFIH1, IFIT5, CAPNS2, IFT56, GSDMC, STX11, APOL6, APOL1, GADD45G, CMPK2, SOCS3, ANXA3, VAMP5, CIMAP1B, AREG, LAP3, ZC3HAV1, AANAT, EPSTI1, LPCAT2, IFIT2, PDE4B, FBXO6, GBP2, VPS9D1, KREMEN1, CXCL10, STAT2, KCNJ15, CXCL11, PARP9, GBP4, KCNK7, GADD45B, INPP5J, ETV7, RSAD2, C5orf47, AP5B1, TMEM119, SAMD9L, C1QTNF12, SCARF1, BCL2L14, SECTM1, SPATA21, B3GNT5, CASP5, UBE2L6, TYMP, SERPING1, ISG15, BMX, IFI44, PML, TRIM22, ROPN1L
Column: mmc2.xlsx-2nd_dose-Unnamed_4

Genes (984): HLA-B, GLT8D1, ABCB9, TCEANC2, IER3IP1, CIRSR, RRP12, ADGRE5, APH1B, PTCH2, SIDT2, SHISA8, EPHB6, OPA1, MAPK7, UPP1, YPEL5, AKAP9, EIF1, ROMO1, PHTF2, NAMPT, KLF3, PLAC8, INSIG2, HMGA1, IL6ST, URB2, BTBD1, HIP1, SDR42E2, NDUFS6, LASP1NB, ITPK1, ZNF207, CDKN1B, MDH2, PDHX, ARID5B, VGLL4, NFXL1, GTPBP1, NFYB, RPS28, ZFP62, TIMM8B, SNIP1, GPR183, EIF3F, ERCC6L2, BRCA1, LPCAT1, BRMS1, MPI, GABARAPL1, ACAD9, SP140, PRDX5, ENTPD1, MTHFD1, ZNF581, CDK5R1, COX7A2, BCAS3, GLCCI1, HNRNPUL1, HSPA8, TPM4, FHIT, CFD, GALM, ID3, EMC9, DUSP6, SLC25A42, ADRB2, MESD, DMXL1, GOLGB1, LSM8, ZBTB26, ZNF576, PLEKHM1, DGKH, LSM7, MAP3K9, CASP3, ZNF490, PTPN6, MRPS18C, CFAP20, GLRX, USP24, IK, PRMT9, CCDC85C, ATP2B4, P4HB, GRAMD4, PAQR3, GIMAP1, LTAP1, TMEM107, H2AC6, ZDHHC4, FCHSD2, MAP1LC3B, KLHL21, SEMA4B, MTOR, RPS20, EGR1, SLTM, RAB1A, CSTB, DNAJB9, ITPR2, MT-ND6, MCTS1, RADX, ATXN7L1, SIK2, RAB6A, CDC42, TPST1, MSH3, PPP1R15A, DNAJC24, ATP5MC3, ILF2, NPIPB4, RASGRP3, ORC6, RABAC1, SLC16A6, NDUFA2, NDFIP1, PRRC2C, EZR, PIK3IP1, ITM2A, SRP19, ZC3H3, BEST1, FANCL, RNASE6, TTLL12, NR3C2, JUN, TMEM120A, PPBP, DNAJC14, SPCS1, ALCAM, IFNLR1, NTAN1, IRAG2, PIM1, HNRNPA3, LEF1, TLE4, BID, RHOG, RPGR, CUL3, ANKS3, ZFP36L2, COX6C, KLF6, RAP1A, DDIT4, ATP8B2, DBI, PNMA1, TCEA1, TMEM126A, GALK2, ATP5PO, TXN, CTSH, IFI27L2, SUMF1, PRMT1, UQCR10, SOCS5, JUND, RALGPS1, ALOX5AP, SPATC1L, PLEK, ZNF92, NBPF12, AKNA, GIMAP4, NXPE3, C9orf85, NOP58, BTN2A2, ANKRD54, LDLRAD4, HIP1R, GOLGA7, EIF3M, TMEM131, WDR74, SP100, TMEM147, LRRC8C, ARHGAP19, C12orf57, PIP5K1C, BAG4, RHOQ, GCH1, DUS4L, RSL24D1, BARD1, SF3B5, FANCB, SFXN1, GCNT2, KLHDC1, PREB, SDHC, ISG15, TCOF1, CA11, COBLL1, GOLGA4, CCNL1, TMED5, TRIM73, BCL11B, TOB2, EEF2, PARP12, ZNF667, TBC1D22A, EIF4G2, DORIP1, FOSB, CD59, TMEM273, CYCS, SLC24A1, CLINT1, FARSB, DDX60, ZBTB41, HELB, UMPS, DEXI, CYLD, WDR3, HNRNPR, CBR1, DRG1, MTCH2, DISP1, TSC22D2, GFOD1, LNX2, CPLANE1, NOCT, COL9A3, KIAA0040, IL6R, TMED10, CD8B, GTF3A, HELQ, GEN1, SEC24D, PRKCQ, GYG1, DMAC2, SEC22A, TRAM1, RNF130, BMPR1A, POLR2L, CD2, ITK, RERE, MKKS, RNF181, SELENOK, HCFC1R1, FCRL5, PHKA2, CSRP1, CD3G, POT1, NAF1, SOCS3, MRPL45, TAPT1, PLCL2, ROCK1, RPL37A, UPF3A, GOSR2, DOCK7, ATP5F1C, TLN1, DUSP1, YME1L1, FAM120B, MX2, UPF2, SNX29, BRD1, TGFB3, INPP1, PGK1, SMAD7, COXFA4, AAAS, GUSB, RALB, MRPS21, WBP1L, ZNF786, GATD3, TAF1A, DNAJC8, KLRB1, KCTD17, SLC41A1, UVSSA, PTGDS, RPN1, HMGB2, MRPS7, ST3GAL3, RPL7, N4BP2L2, CD96, PPCDC, HDGFL3, PCED1B, CCDC142, RPS10, TRIM25, SLC25A33, UGDH, DDX59, HNRNPLL, STX2, CLEC2B, TOB1, SGPP2, CASP8AP2, GDI2, MEF2A, PRH1, HEBP2, CD69, TSPYL2, CDK2, SNRPG, ELL, CDK2AP1, ZBTB38, NBPF19, METRN, SVIP, APOLD1, ZFAT, TIMM10, RPS19BP1, SERTAD1, FDX1, CCDC32, SOX5, NEK6, ACTN1, HES1, CDIPT, PPP1R14A, TDRD7, CAVIN2, ACER3, GARRE1, R3HCC1L, ATF5, GZMM, DAD1, R3HDM2, GTF2B, LMTK2, ZFYVE28, SSR2, TCF7, COPS3, TBXAS1, DLG1, LRP2BP, ZNF292, AP4E1, PWWP3A, RABEP2, COX14, RNF139, ZNF354B, SCRN3, RANBP10, CUTA, SNRPE, RPGRIP1L, DDX3X, RGCC, L3HYPDH, CHAC2, LMNA, RAMAC, TNIK, PPA2, CALM3, ATP5PB, ELOC, SERBP1, MSRB1, C11orf71, VDAC1, SLC38A5, FAM135A, HIGD2A, PSMA7, FZD3, RABIF, AMFR, CSRNP1, ZDHHC14, KPNA3, CLEC16A, RGPD5, NDUFA12, SGK1, LDLRAP1, HAUS2, XRRA1, MYADM, EIF3E, BTG2, MRPL24, MCM4, ZCCHC17, EOLA1, VCP, TAPBPL, RPL13A, C1orf56, CANX, ZNF649, STAG3, PSMC5, NOP10, ZNF280D, SYTL3, KDM6B, KCNK6, H2AZ2, SNU13, KIAA1958, ZNF441, HNRNPC, ARSG, UBR7, ZNF852, DERL3, MAL, H1-5, PHACTR1, C11orf24, JMY, RHOF, FAM162A, CD6, ARF4, YIPF5, PSMA4, ATG10, STX11, APBB2, MRPS24, TTC39B, ZNF16, IER2, KIAA1586, GPRIN3, PRXL2C, MCOLN2, EDEM3, RPL27, RGS1, PSMB3, ZNF518B, MTHFD2, H2AX, MAP3K12, IL32, DDOST, COX6A1, RRP36, TRIM24, RTKN2, CD8A, RAB7A, AKT1S1, BBLN, FLT3LG, S1PR4, H4C3, MMADHC, VPS9D1, TRAF1, TRAPPC5, FAM13A, PRDM4, SLA2, LSR, DNAJC15, DPH3, TYROBP, UBE2L3, IER5, DNASE2, SLFN12L, DEMA1, SLC25A44, GLA, PRKD3, SLC39A10, KIF3B, TESK2, DNAJA1, GEMIN2, ZDHHC8, SIGMAR1, MGAT4A, BHLHE40, ZNF331, EIF4E, ARL4A, SRPRB, SRP72, ADAM23, CALM2, GNG11, CDV3, ATP2A2, WDR70, AVEN, CDIP1, NT5C, FERRY3, HCST, SANBR, TERF2, PYCARD, DUSP10, ATP1B3, VPS39, XRN2, RIMKLB, MOB1A, GOLGA1, THAP3, SAMD9L, UBE2V1, ZFAND5, CLSTN3, CLTC, E2F3, SSB, ITM2C, COX7B, ZNF789, RPS16, EPRS1, AHDC1, CHMP1B, MTDH, TCTN1, IL2RA, PELI3, CSNK2B, LMBRD2, MCCC1, ZNF124, PATZ1, FTSJ1, SAMD12, CD7, LSM6, JMJD6, CRELD2, CDKL5, PSKH1, CASP7, CDHR3, PLK2, RTF1, MPC1, MED29, ARL2, CDK3, DMPK, RAB5IF, ANKRD12, LCK, GIPC1, FAM3C, NEU1, ZDHHC13, UNG, PSMB5, TADA1, TMEM220, GINS4, WDSUB1, CDKN1A, CDC16, MEAK7, MORF4L1, ACAD10, CDKN2A, VPS54, RAP1GAP2, NDUFB7, SPG11, TMEM9, MTX1, ITGA4, POMP, ZNF595, FLYWCH1, PAAF1, CITED2, TNFSF9, PSME2, HYOU1, IL21R, ZNF333, ATG4A, ZBTB18, TAGLN2, UBXN4, FKBP14, AGTRAP, FYB1, HACD4, PGRMC1, ABRACL, CERS4, RUNX3, ARRB1, MFHAS1, SPN, EIF3I, MANF, RPL21, NSUN5, SLC2A3, ZC3H13, LRRC8B, CD44, ADCY9, NAT14, TOP1MT, RNF11, PLP2, STOM, DIAPH2, OS9, APOM, ATP5IF1, TOMM7, RPL34, SEC61G, STEEP1, KLHL5, DUSP2, LGALS3, OST4, SLC25A3, FBXO31, BMAL1, CSAD, TRIM38, CAPZB, TMEM106C, DHRS7, SFMBT2, TRAK2, AKAP19, TMEM102, NHERF1, LCP2, CASP2, SNRPD3, HDAC8, ATAD5, JUNB, OXNAD1, PEMT, PIK3R2, ZNF280C, EIF2AK4, AP1S3, ADSL, MTA1, FAM169A, MRPL37, TMED2, GMDS, HSPD1, SUPT4H1, ATP5MC1, TUBA1A, CBLB, GZMA, COQ7, PRIMPOL, GBP2, ENO1, MT-ND3, LRRC23, CDK2AP2, SSR1, OSTC, RAD51D, FKBP5, SQLE, SWT1, SLC12A7, NUP58, ADARB1, PPP1R15B, MRPS14, PFDN4, C17orf100, UBL5, F8A1, CLIP4, UFSP2, REC8, AFG2B, CNN2, RPL17, ARF1, PRR7, RBBP5, TIMP1, ADH5, PUS3, LRRC37B, FAM222B, NCOR2, ANKAR, CDK11B, ALKBH1, LIPE, UNC119B, RPS17, STAMBPL1, MICALL1, TSC22D3, NSF, GMFG, AGER, ATP5MJ, SRGN, WDR25, NXT1, TMEM70, EIF4E3, SELENOH, MDM2, SLC25A26, NUCB2, RBM3, WARS2, CCNH, SEPTIN6, RAB11FIP3, ANXA1, ID2, RPL31, MCM7, LRCH1, UQCRQ, GNG5, APOOL, CMC1, TTN, ASTE1, TMEM59, CSGALNACT1, CFLAR, AIMP2, TCFL5, PTPN9, IDS, LIG4, ATP6V0C, TPM1, MTSS1, SLC9A6, CAPZA1, COX6B1, DUSP16, ESR2, PTPN1, GIMAP7, MLLT11, SHC1, SEC62, LDLR, GLB1, HNRNPA1L2, RPL9, ENDOD1, IQGAP2, NFATC2IP, HNRNPA1, CD99L2, SOD1, MOB3A, HNRNPD, USO1, CTPS1, SKP1, DEK, HSBP1L1, GSPT2, GALNT11, FNDC3B, NOL6, ZFP30, CASP1, PHKG1, GALNT3, ZSWIM6, TIPARP, SLC6A16, LRRC75A, CEMIP2, FOSL2, KAT2B, ARMH3, IFITM1, ZNF512B, RPL23A, PHETA1, DNAJB11, UVRAG, HSP90AA1, ZNF605, NGRN, ATP6V0E2, SH3BP5, SGF29, MARK4, QSOX2, PPP1R13B, IL2RB, EMC6, BLM, LETM2, ARSD, ALG5, DUSP18, NFKBIB, AHR, GPSM2, DOK2, LAS1L, PIBF1, SFXN3, TNFRSF25, RBM39, AFDN, IRF4, REXO4, NR4A1, ELOB, FKBP2, ATP5F1B, EIF2B3, CD5, TOP2B, RORA, GSKIP, GMPPB, PSMA3, CCDC86, SRM, DHRSX, CCND2, FOS, IL1B, ZFP36, TRIM34, NDUFB3, BCL7A, REXO2, IFFO2, NFKBIZ, NFU1, ADA, MYO1G, RRBP1, EEIG2, PABIR3, COX5A, SLF2, CNOT9, NEK3, FTSJ3, NR4A2, FCHO1, TAF5L, YLPM1, GET1, SERINC5, VMP1, CALR, ATP5MF, GRAMD1C, ERGIC3, SELENOT, TCF3, S100A9, MRPS33, TNFAIP3, PIGP, IRF2BP2, MAFF, SPOUT1, SLC35B2, NFKBIA, TSC22D1, TBC1D22B, RNF26, SEC11A, PUS10, CNIH4, JRK, FCER1G, TC2N, HCLS1, BICD1, ERN1, LAMTOR5, CDK5, TWNK, PRKCH, DGKD, STT3A, METTL1, FCN1, TRIM52, AAK1, MTMR12, UBE2G1, METTL9, TBCA, ZNF768, ATAD2, OGA, CCDC141, PIP4P2, NDUFA1, CCDC191, SEC13, WIPI1, TRAPPC1, NRBF2, FAM53C, ISCU, SCML1, AGPS
Column: mmc4.xlsx-Day2-B
Caption: T cells between two groups at day 2 after the second dose (Figure 5D: **Table S4**)  Table S4. List of significantly regulated genes at Day2 of the ChAd-BNT vaccination and the BNT-BNT vaccination in B, CD4 T and CD8T cells, respectively, log2 (fold change), p value and adjusted p value as well as GSEA analysis, related to Figure 5

Genes (452): ATF5, PLPP6, ALG13, H3C4, EZH2, KIF19, MYO1D, ACAT1, APOBEC3H, PNP, PARP2, CHMP1B, PCLAF, YME1L1, RNF130, ZFP36, CD99, NEU1, BTG2, ESYT2, HNRNPD, ST7L, GGACT, S100A8, AREG, ARL6IP1, F2R, TSC22D3, ZDHHC13, SYVN1, HNRNPA2B1, RPS27, ARL4A, RAD51AP1, IRF1, TACC3, CCR10, IFITM2, TPT1, ATF4, FTL, HLTF, SDR42E2, ZNRF1, PWWP3A, NFKBID, PBXIP1, NAMPT, MTHFR, ZNF26, KDM6B, MCM4, LMNA, ZNF791, CD79A, COX8A, WARS1, HLA-DQA1, ATG101, CD69, PRC1, SOD2, ARHGEF12, NDUFA6, ZNF331, RPL39, ZFP36L1, HELLS, MYADM, MTHFD2, SMC3, NFKBIB, NDUFV2, DUSP1, WDR74, MGME1, USP24, PSMD13, ARAP2, LIMD2, SPI1, SOCS1, HLA-DRA, MCM7, METTL15, CMTR1, NAF1, RBX1, ERH, SMC2, CHAF1A, RPL9, NBPF10, SNRPF, SGO2, C12orf75, TSC22D2, GATD3, NUCLEOLIN, RFXAP, RPL31, PPM1G, SMC4, MIPEP, PHLDA1, DCPH1, MZT2A, YBX3, DUSP10, PURB, DDX3X, RCE1, RPL13A, RGCC, DDIT3, VRK1, NDUFA12, GIMAP7, RNF139, MAPK1IP1L, LIG1, IRS2, ZFAND5, TSPYL2, STARD4, TLN1, CST3, NPIPB4, SNAPC1, FXYD5, ICAM1, SYAP1, SAMD12, FCGR3A, NUP85, PPP1R15A, FCGR2A, NUF2, CDKN1A, ATP5F1B, TOB1, H4C8, PRR7, MAP3K12, CREBZF, IER5, ZXDA, PLEKHO2, SRGAP2B, CDC6, MSN, CCNI, IER5L, ZDHHC4, AOAH, KCTD12, CLK1, CALR, RPL23A, MIDN, CCDC167, TSPYL4, JUN, KPNA2, LTAP1, RGS1, IFITM3, COTL1, ACTR3, TRIM39, NMT2, RBM34, TERF2IP, PPDPF, PLK3, CASS4, JUNB, YPEL5, TSPYL1, XRRA1, TMEM39A, SLC25A29, TAX1BP3, GNL1, KIF11, HLA-DQB1, ZBTB10, UQCC2, RPL23, TNF, NANS, ARPC5, CKS1B, CDCA7, NR4A3, TOMM7, IFITM1, NXT1, PHLDB3, IDS, ZNF586, DBI, GRINA, SEMA4A, TXN, NRIP1, MCM6, TUBA1C, VMP1, TGDS, ORC6, FLNA, BRD1, TOB2, YWHAZ, PLAUR, NPC2, SLC24A1, GIMAP4, EOLA1, ANXA2R, ASPM, HLA-DPB1, RPL4, KDM1A, SNRPD2, DHFR, FOS, PF4, HLA-DPA1, CPVL, CKAP5, TNFAIP2, RPS29, BCOR, ENO1, NFKBIA, PER3, ST6GALNAC6, SAP18, PPP1CA, TXNDC17, MYLIP, RHOB, GZMH, PHOSPHO2, ID3, NDUFC2, GGCT, KIF18A, GAB2, B9D2, RGS2, SRGN, DNAJA1, RPL21, EGR1, MAFF, CSGALNACT1, NR4A2, RGS18, CLIC1, PRKDC, LNX2, VPS29, FOXP1, LETM2, UPF2, DNAJB9, USP10, CITED2, GZMA, ZNF124, DEMA1, TPM4, CTSZ, CD68, RADX, LIN7B, GNAI2, GLMP, LANCL2, RANBP2, CCNA2, CHEK1, LCP1, CYCS, NONO, NDFIP1, TRIM69, ZNF738, TFDP1, KNL1, ESR2, FAM53C, SCLT1, CAPZB, HERPUD1, SIGMAR1, EML5, ARPC3, RPS11, FCN1, ISG20L2, DTYMK, RPP14, ANP32B, DHX35, PABIR3, LYN, QSOX1, CCT5, WTAP, PTGES3, LRRFIP1, SRRT, RAB1A, CSRNP1, H4C5, IGSF6, ZNF852, MGAT2, MAP3K7CL, OGFOD1, CCDC142, RPS20, KLF2, OBSCN, SSX2IP, EEF1D, NUFIP2, H2AC16, CD83, ARHGAP10, NOAZFP, INTS6, HNRNPA1L2, CARD19, JUND, SRSF10, LYZ, XRCC5, IFI35, B3GALT4, TBCCD1, CD74, HEXIM1, GSTK1, ATAD2, KIF20B, ZNF706, IQGAP2, SLBP, LMNB1, ACAD9, DDIT4, RPS10, ZNF814, RAPGEF6, S100A9, LBR, FOSB, TMEM140, MT-ND6, C1orf56, FBXO5, CXCR4, SAT1, SKIL, ID2, PRMT9, CD28, IFI30, TIGD1, BTG1, ZFP36L2, CCNH, PPP1R11, CROT, DSE, SERTAD1, ABCF1, NSF, FKBP2, DAPP1, ETV3, EED, TUBA4A, RARA, YWHAH, GTF2A2, RRP12, LCMT1, SNIP1, MTO1, NSD2, NOP53, FGR, CAVIN2, KLF6, ZNF354B, EIF4A1, GRPEL2, PSMA4, PPP6R2, APOLD1, BEST1, H2AC12, ZNF248, CCNL1, HSPA5, OAZ2, ATAD5, IFRD1, SAP30, STIL, PXYLP1, DNAJC7, MRPL45, LRRC75A, H1-3, FTH1, ERI1, IGFBP4, POLA1, TRIM73, JAKMIP2, TOP2B, ZNF10, DNMT1, XAF1, PABPC1, CCL4, NCR3, RASGEF1B, INCENP, CCDC88A, CLSPN, SLC25A32, GNG11, OPTN, ACSL1, TMEM120B, NCAPD2, COQ7, MAF, STAT3, MYH9, SLC2A3, CENPE, NR4A1, CAP1
Column: mmc4.xlsx-Day2-CD4_T

Genes (511): ZNF726, PHF2, ADIPOR2, ZNF619, SF1, ZNF100, RPL34, CDCA7, PLAUR, CDKN2AIP, RAB12, IRF2BPL, MANEA, HECTD4, TP53INP2, JUND, ERG28, MRPS18A, DUSP16, GGCX, PELI2, CTSH, YPEL5, HNRNPU, PRMT2IP, TUBA4A, KLRF1, H3-3B, ANK3, B3GAT1, ZNF235, MKKS, PPP1R15A, PEPD, LRRC14, MPI, TMEM237, TRIP4, AHCY, RIMOC1, HAT1, DUSP1, ORMDL3, H4C16, GNB4, MTA2, ALG6, CITED2, YME1L1, DIP2A, POLR3B, GPR155, ICAM1, DNHD1, INO80C, ZSCAN2, TOGARAM2, SBF2, IDS, DMAC1, WDR76, ATOX1, AP1AR, RGS1, NSF, CCSAP, IFITM3, FLYWCH1, TMCO6, PPARA, RIC8B, ITGAE, TRMT44, RPL37A, TGIF1, RPH3AL, YRDC, RANBP2, SPI1, PRSS53, ZNF197, RAP2A, UNC13D, PPM1L, SKIL, GINM1, SLAMF1, PABPC1, TOMM7, ARL4A, COG8, SGK1, HPS3, USP13, GRN, MT-ND6, IL15, VMP1, WDR70, CCDC51, TRIM73, ZFP36, LST1, FOSB, MYLIP, RPS17, EIF4E, SYDE2, ZNF862, GLMP, WDR74, ZNF354B, ABCB8, STARD10, SAT1, TMEM273, TBC1D22A, PSTK, RAD52, TUT4, ETV6, RGCC, SYNJ2BP, ZNF280C, TFE3, DDX3X, XRRA1, TRIM69, USE1, CHSY1, IKZF2, TSPYL2, TMCC3, VMAC, GTF2E2, CLN5, PPBP, ANKRD12, IFI30, NAPG, PPP1R8, MAFF, ACAT1, CXorf38, UGDH, SOCS1, SCLT1, ALOX5AP, AFDN, RBL2, C17orf67, ABCA2, CD83, MS4A1, JAML, RPL7, IL6R, CARD19, INVS, NFKB2, NR4A1, TRAPPC6A, VPS53, ZNF581, BTG2, RAB39B, CTSO, AREL1, MAP3K20, RGS2, RPS20, TMEM62, MAGED1, ZNG1E, PANK4, MYC, RPL13A, FAM43A, SLC38A2, IQCE, FTH1, ETNK1, TMEM9, C1orf56, LOC102724023, LACTB, EPHB6, ATF5, NUP210, ZFP36L1, SOD2, PRH1, JUN, GARRE1, TBC1D32, ANKAR, UBE2S, LYZ, RPS11, ARMCX5, NOL6, FAM193A, LETM2, SRRM1, IFI35, GSPT2, MED27, STK11, CNIH1, PGRMC2, SNX9, GNG11, NDUFAF4, LIN7B, RAB28, KLF6, HNRNPH1, ST3GAL2, NR4A2, DYNC2LI1, QSOX1, TSGA10, MLLT11, ARHGAP10, TMEM120B, UBFD1, SLC4A7, C9orf72, TIMM50, IPO8, BRD7, TBC1D9B, RELB, GALNT3, HEATR6, FOS, CFAP410, COQ7, TMBIM1, TUBE1, CEP78, SLC25A17, PTCH2, JUNB, NSUN5, TIMM23, PPRC1, PIGG, PRR7, TNIP2, IER5, DRC8, GADD45B, FKBP2, IFNLR1, PLCD1, STK26, PIM2, JHY, ZNF529, BCAS2, TUBA1A, EIF4A3, PHLDA1, PPP1R11, SLC35B4, RNF5, RNASET2, RSRC2, TRIT1, PAXX, BRD1, ZSCAN12, ATF4, LRRC23, MED31, CCR7, ZNF12, TBC1D31, RPL23A, SLC35D2, DNAJB9, SDR42E2, CPLANE1, CSRNP1, DDIT3, LRCH1, ZNF337, SERP1, NTNG2, TRIM3, KRCC1, MARCKS, ESR2, PLK3, ATXN7L3, SEC22A, GTF2H2C, TNFAIP3, SETD7, TMEM267, SWAP70, SNRPD3, NFKBID, ICAM2, MTHFD2, CFAP20, MORC4, PRMT2, NVL, BET1, NMRK1, THAP1, MARCKSL1, S1PR5, NOP14, SEPSECS, ZBTB7B, HS1BP3, DUSP10, PPP5C, LRRC75A, PIM1, APOOL, ENC1, NDFIP1, MTX1, DBN1, UPF2, LTAP1, C11orf71, FASTKD1, ZNF586, TBC1D14, ARF5, IER2, SCRN3, NSUN4, CTSZ, IER3, PPP6R2, TAF5L, TSLIG2, KCNK6, RARA, CCNQ, KDM6B, MYADM, NSD2, RPL4, CEMIP2, POLR1A, RGPD5, RPL37, PPP1R10, MSANTD4, ANKRD16, CCL4, DPY19L1, BCL2A1, VIPR2, NUAK2, DUSP4, TNF, SOCS4, TRAPPC2B, NR4A3, SLC2A3, CYCS, DNAAF2, NABP1, RPL39, INSIG2, UTP20, CD44, DUSP6, ZFYVE26, C1orf162, SLC25A29, CDKL1, RASGEF1B, MCU, ACOX3, VPS8, FAM53B, CCDC86, XPO7, MCL1, PTDSS1, CD69, NXT1, NPC2, NFKBIZ, SLC12A7, EIF4A2, ACTR5, CHMP1B, DCTN5, SDCBP, SNIP1, SLC7A6, PHKG1, IRS2, RPLP0, HMGXB3, RNF2, HIVEP1, ZNF852, SNAPC1, EIF1, STX11, ZNF836, HSPA14, ACAD9, CPOX, IFNG, GRPEL1, RHNO1, LMNA, XXYLT1, S100A9, ZNF544, HSPA5, RPL31, IL2RB, CRIM1, ARHGAP30, LEF1, TNFSF10, TSC22D2, RNF139, PMAIP1, RFXAP, TBCCD1, OSER1, MKRN2, RPP14, SNAPC2, EPOR, WRN, RFC4, PLP2, S100A8, PTPRN2, TIAM1, RRP9, IFITM1, MEPCE, POLR1F, TSC22D3, KDM4A, PRMT9, NANS, FTL, EIF4G3, GPR18, LNX2, SPIDR, RXYLT1, RPL23, CYBB, RALBP1, USP24, COMMD10, FAS, ARF4, FXN, NPIPB4, PDCD11, ATG101, UBC, ZNF331, SYNJ2, NFKBIB, CAPRIN2, MED26, NADK2, CCL4L2, ZFAND5, CMTR1, TOB2, TIFA, NAMPT, SOCS3, CENPH, TULP3, BBIP1, NEU1, CCDC127, TMEM140, RNF20, CXCR4, TMEM107, ATG4C, STYX, DMXL2, NOCT, TRIM16, TAGAP, GALM, MAP3K12, C1orf21, HIF1AN, EIF5, ERCC4, TOP1MT, SLC39A4, PLD2, DNAJA1, INCENP, ZBTB10
Column: mmc4.xlsx-Day2-CD8_T

Genes (123): E2F7, CCDC110, AURKB, MELK, CLSPN, ZWINT, CDC6, CENPF, CEP55, DTL, EXO1, HASPIN, RRM2, MND1, PYCR1, CAV1, CDC20, SLC16A14, TSHR, RAD51, CENPM, MYBL2, PHKA1, CENPA, CDC25C, DQX1, DIAPH3, PCLAF, DMC1, ABCB9, SYT1, TROAP, NCAPG, CFAP54, KIF11, SPC25, MIXL1, TOP2A, KIFC1, SLCO5A1, TNFRSF13B, TYMS, NT5DC2, BTN1A1, TRIP13, H2BC17, CCNA2, B9D1, KCNN3, GTSE1, BUB1B, GINS2, SPC24, MOXD1, ZNF215, NECAB2, HEY1, KIF18B, E2F8, TNFRSF17, NEK2, POU2AF1, MCM10, KLHL14, PLK1, TICRR, DEPDC1, RAPGEF5, IGF1, KIF15, ACOXL, ALDH1L2, TPX2, CDC25A, IFI27, CDT1, GPRC5D, KIF2C, SKA3, H4C8, DLGAP5, HMMR, ANLN, HJURP, APOBEC3B, CDC45, KIF14, MZB1, JCHAIN, GLDC, SHCBP1, ELL2, CKAP2L, BIRC5, GALNT14, ESCO2, NUSAP1, KIF23, PLPP3, TTK, ASPM, BHLHE41, CDK1, TK1, DEPDC1B, CCNB2, KIF20A, SKA1, CDCA2, CD38, PRSS33, KIF4A, CDCA5, ESPL1, UBE2C, IGLL5, BUB1, MKI67, PBK, ITM2C, CDCA8, SLC2A5, GGH
Column: mmc3.xlsx-1st_dose_D0_vs_D7-Gene
Caption: day 0 (Figure 3A) and levels of 84 genes remained elevated at day 7 (**Table S3**)  Table S3. List of significantly regulated genes at Day0 and Day7 of the ChAd vaccination as a 1st dose and the BNT vaccination as a 2nd dose, log2 (fold change), p value and adjusted p value as well as GSEA analysis, related to Figure 3

Genes (79): CAV1, GINS2, PCLAF, DIAPH3, MIXL1, GTSE1, TSHR, KIF14, CDC45, CCNB2, CENPA, PLK1, TOP2A, SKA1, KCNN3, UBE2C, SKA3, CFAP54, CDC25A, DTL, RGS13, MELK, MND1, SPC25, ACOXL, CCNA2, RRM2, DEPDC1, EXO1, ASPM, CDC20, TNFRSF17, CDCA2, IGF1, CDC6, MCM10, CKAP2L, MKI67, DMC1, KIF20A, E2F7, SDC1, BUB1B, HMMR, CENPF, TRIP13, MZB1, ESPL1, KIF15, ESCO2, GLDC, KIFC1, ABCB9, TICRR, CEP55, MYBL2, TTK, KIF11, BUB1, KIF18B, PBK, AURKB, CDK1, CENPE, IGLL5, KIF4A, RAD51, GPRC5D, JCHAIN, DLGAP5, E2F8, TROAP, BIRC5, HJURP, SHCBP1, PYCR1, DEPDC1B, TPX2, CDCA5
Column: mmc3.xlsx-2nd_dose_D0_vs_D7-2nd_dose_-_D0_vs_D7

Paper: PMC9132682
